Paper: PMC9738158
Gene lists read by software from the paper's tables and supplementary files (Rummagene). Names were converted to human gene symbols, whatever the organism studied; row order is not kept.

Column: molecules-27-08373.pdf-3-Unnamed_0
Genes (10): C12orf57 C2 C3 C4A C5 C6 C7 C9 CD1A CD1D
